Paper: PMC8600946
Source: Rummagene, which extracts columns of genes from supplementary tables. Genes are given as human symbols even where the study used another organism, and not in the table's order.

Column: GCC-60-604-s002.xlsx-Supplementary_table_1-Supplementary_Table_1_List_of_gene_covered_by_panel
Caption: was used to capture coding regions of genes frequently mutated in ALL (Supplementary Table **1**)  Supplementary Table 1 List of gene covered by panel Supplementary Table 2: List of cases with karyotypes, selected FISH results and classification categories. Supplementary Table 3: Details of TP53 mutations identified Supplementary Table 4: Whole chromosome log2 ratios for all cases in discovery cohort Supplementary Table 5: Whole chromosome log2 ratios for all cases in validation cohort  Click here for additional data file
Genes (22): KDM6A KRAS IKZF3 IKZF2 ASXL1 CSF1R KMT2C ABL2 IKZF1 ETV6 ABL1 DNMT3A JAK3 FLT3 JAK2 ATM IL7R FOXO1 JAK1 ARID2 CREBBP DGKH

Column: GCC-60-604-s002.xlsx-Supplementary_table_1-Unnamed_2
Genes (22): RB1 PTPN11 PTEN TP53 TCF4 RUNX1 TFDP3 PDGFRB SH2B3 PAX5 NR3C1 RAG1 MEF2D ZFHX3 TCF3 NF1 MEF2C NT5C2 NOTCH1 NRAS TET2 TOX
